Gene lists read by software from the paper's tables and supplementary files (Rummagene). Names were converted to human gene symbols, whatever the organism studied; row order is not kept.

Genes (37): NTS KCNC1 EGR1 SPAG4 NOS1 JUNB EGR4 IRS2 DYNLL1 PPP1R1B NR4A1 DUSP14 GADD45B CASR KLF5 DNMT3B NRDC DUSP1 ARC PER1 MIDN SHF EGR2 DLG4 EFNB2 GABRA1 DUSP5 SNCA FOS PDYN JUN NR4A3 TRH SERTAD1 FRMD6 DRD2 TAC1
Column: Data_Sheet_2.XLS-Cocaine_Cocaine-2000-2015_QIAGEN_All_rights_reserved
Caption: Click here for additional data file

Genes (85): NFIL3 MIDN KCTD4 KLF5 SPAG4 SYN2 NRP2 SLC6A1 ARC EGR4 PAM CREB1 NRP1 TAC1 BAG3 CLMP CYP46A1 SERINC2 PTPRN LSS DUSP14 CDK14 LYPD6 ATF5 CAPN5 FOS SERTAD1 GPR3 PER1 NR4A1 ESRRG EGR2 SOD2 IRS2 SV2C RBP4 ATP2B4 SGK1 TPT1 ANGPTL2 MTSS1 FRMD6 COX8A TACR3 SLC2A3 HPCA JUN PENK FGF13 ARPC3 CREM CRHBP GADD45B VGF TPO CDKN1A SLC6A11 NTSR1 NR4A3 ID1 LSM11 CSRP2 SPHKAP PER2 FN1 TAGLN2 NOS1 SCG2 HSPA5 MDGA1 TRH ECEL1 DUSP1 JUNB OTOF REM2 MFSD2A RGS2 NPTX2 ATP1A1 NPAS4 CEBPB EGR1 SMAD6 PDYN
Column: Data_Sheet_2.XLS-Cocaine_CREB1-2000-2015_QIAGEN_All_rights_reserved
Caption: Click here for additional data file

Genes (40): SOD2 HTR1A HTR5A FKBP5 KRT17 GRIN3A SLC6A11 SGK1 SLC6A1 ABAT PDYN ALDH5A1 GRIK1 IGFBP2 GABRA3 CHRNB2 HTR7 GRIN3B NOS1 DRD2 CXCL10 TACR1 NGFR CA3 DLG3 CACNA2D2 SERPINE1 CRYAB GABRE PDE11A ZKSCAN1 TAC1 GABRA1 SCN5A FKBP4 DAP3 CEP68 NCAM1 UBE2S HRH2
Column: Data_Sheet_2.XLS-Cocaine_Depressive_and_Anxiety-2000-2015_QIAGEN_All_rights_reserved
Caption: Click here for additional data file

Genes (83): BACE1 MAP1B MAP3K7 FBL KCND3 CALB1 TPT1 CAMK2D LHFPL2 CALR SHH SYN2 SLFN5 NOS1 SLC25A38 SYT4 CXCL10 PCP4 DNAJC5 SOD2 AMPH SNCA PDXP KPNB1 ARC EIF5A2 PRIMA1 BMF ARF4 PTPN5 HIPK2 BIK CMPK2 HSPE1 EPHB2 APP MAGI1 MMP9 TNFSF10 SLIT2 CS IL6ST HSPA5 NRP1 FN1 PTGDS DRD2 FZD7 NGFR APPBP2 HPCA JUNB DLG4 TPD52L1 CPLX2 SH3GL2 PRKCG CYBB TGFBR2 HSPB1 PDCD4 MGAT3 NRP2 IGFBP2 PENK CHAT DDAH1 IRS2 RELN EGR1 CDK5R1 FOXO3 JUN NAPB MAFF SERPINE1 FOS FKBP1A PACSIN1 RAMP1 RNF144B ADAP1 TPPP
Column: Data_Sheet_2.XLS-Cocaine_APP-2000-2015_QIAGEN_All_rights_reserved
Caption: Click here for additional data file

Genes (29): SH3GL2 PENK SNCA GSTM5 AMPH TPPP MAPK8 BACE1 NOS1 CPLX2 CAMK2D FKBP1A FBL NAPB TPT1 HSPE1 HSPA5 PCP4 FOS ARF4 CDK5R1 DNAJC5 DLG4 JUN CS CDKN1A EIF5A2 MAPT HPCA
Column: Data_Sheet_2.XLS-Cocaine_MAPT-2000-2015_QIAGEN_All_rights_reserved
Caption: Click here for additional data file

Genes (40): FBL NCAM1 ARC DUSP1 EGR1 HPCA HSPA5 PSEN1 OCEL1 MMP9 FMN2 TGFBR2 NOS1 DNAJC5 C1QB SH3GL2 SNCA FOS EIF5A2 PLVAP BACE1 CAMK2D CDK5R1 FOXO3 CHAT HSPE1 GADD45B NAPB RELN CS COX8A AMPH DLG4 C1QC TPPP CPLX2 ARF4 PCP4 TPT1 FKBP1A
Column: Data_Sheet_2.XLS-Cocaine_PSEN1-2000-2015_QIAGEN_All_rights_reserved
Caption: Click here for additional data file

Genes (80): RGS16 XBP1 RGS14 PRKCG PENK OPRL1 FOXO3 PROM1 FGF1 HUNK DLG4 PER2 NR4A1 CIT HRAS KCNA1 TESC TRH FKBP4 PPP1R1A KLF5 SOD2 DRD2 NOS1 PRKAA2 NTS AQP1 HTT EDNRB ARPP19 DNAJB1 ATP2B3 CDKN1A CRYAB SGK1 NEFH FN1 DLG3 JUP JUNB MPEG1 UQCR11 CHAT PTPN5 STRN CX3CL1 THBS2 HPCA JUN VGF HSPA5 HSPE1 NGFR ATP6V0E1 PER1 TAC1 CEBPB CDK2AP1 EGR2 ARPP21 FOS RBP4 COL6A3 CORO2B EGR1 CPLX2 PPP1R1B PCP4 GABRA1 B3GNT2 ADAM23 SYN2 SNCA CHRNB2 AKAP12 RASD2 KCNK3 ATP1A1 DUSP5 NFIL3
Column: Data_Sheet_2.XLS-Cocaine_HTT-2000-2015_QIAGEN_All_rights_reserved
Caption: Click here for additional data file

Genes (402): GNA11 IDH2 EFEMP1 ARNT HNRNPC CYB5R4 LRIG1 IL15 RHO HNRNPA2B1 SIRT6 SLC30A7 JUNB CTNNB1 JUN PPP1CA SPRY1 H4C16 MECOM MED28 CSNK2A2 GH1 PSMB5 SHH GFAP C1QL1 INS GATA3 GHRL LTBR SIRT1 IKBKE NCSTN JUP ADRA1D GCK CAMK2A NR4A2 TNF EZH2 ERBB4 H3C14 PRKAA2 MEF2C PRKG2 LRP6 SATB1 RYR2 AGT RASGRF1 DTX1 GCG HBEGF CLDN1 MAP2K4 SNCA NR3C1 SAT1 FGF2 EPAS1 CCN5 COL18A1 TGFBR3 LGALS3 IPMK F2 ELK1 HAND1 IL17A PRKCE AGTR2 CYSLTR1 RASSF5 GNAQ CCK UBE2V1 OSM GRM2 MARCKSL1 RUVBL1 CCN6 FOXC2 TNFSF11 EIF3E DCN VEGFA FN1 PML TAOK2 PSEN1 PRKG1 CUL4B SDCBP ADORA2A MAPK8 FABP5 ERG IRF8 MECP2 FOS RAF1 CACNA1D EP300 MAP2K1 EIF4E OGT SLC18A2 APC ADCYAP1 RBFOX2 KRT19 EPHB6 EWSR1 VGF DOHH CD28 ADAM10 PGR ZNF652 TG GNA12 PRKN PLN ILK MZF1 MYOD1 CHD5 DRD1 NFYB ATM HDAC4 CREB1 PTPRG PTX3 DACH1 PLIN5 AXIN1 ZNF143 YWHAZ TFF3 PIK3R1 EGR3 SP1 NPPC MYC IL3 FREM1 SOX10 DKK1 SOX18 ATP2B2 MITF CBFA2T3 SGK1 CLCN5 STAT4 HRAS AGRP SCD RPTOR SBDS NFE2L2 SEL1L POU5F1 FOXO3 MYB INSR KLF4 MED12 DEF6 ADRA1B APP MAPT NDFIP2 RBPJ LIPE GABBR2 OMA1 TGFB3 AKT2 NGF MET SHANK3 RICTOR SOX4 HCFC1 NCOA3 ZNF217 WFS1 NRF1 MRAS KISS1 NR4A1 PAX7 PAX3 EGR2 HAO1 KITLG GRHL2 PRKAG3 GMNN SUZ12 FMR1 NRP2 TP53 HIPK2 RHEB RAB7A HIF1A EGF H1-2 RUNX1 GLI2 DMD NKX3-1 CDH13 GRP AKAP5 APAF1 SLIT2 ACE2 FLT1 MDM2 SUMO3 ADIPOR2 MYOCD MAPK1 OGA IGFBP2 H1-6 MYOC KRAS GH2 LMO4 SERPINE1 CSF1 TCOF1 PPP1R1B CDK5R1 MAP2K5 RND3 CACYBP SF3B1 GNB2 TMBIM6 MAPK7 LASP1 MYCN LBX1 PPARGC1B TH PDX1 GNA15 ARHGEF28 EDEM1 CHRM1 RAC2 GATA4 MTA1 ALKBH5 TSC1 GLI1 BMP1 MAP4K4 MC4R ERN2 VCP NRL VASH2 TP73 E2F1 ANGPT2 HOXA10 CCN1 PTP4A3 CTSD ACVR1 DUSP1 ATN1 ELK4 HOMER2 ADRA1A ABCB6 PRL DAB1 SMO RETN NR3C2 KLF3 DNMT3A TGFB1 FOXM1 TNIK PTEN UBA6 DCLK1 IRAK1 TBX5 RELN SOD1 PPP1R1A PRKAA1 UBE3A FGF1 NRG2 TSC2 PHF21A NKX2-5 BMI1 LRP5 SRF NEUROG1 NRG1 REST AR TWIST1 NANOG ESRRA CXCL14 STK11 TERT RCE1 ATF4 FADD PTH HTT DVL3 EIF3M PDLIM2 SFRP4 ERBB2 BDNF ROR1 GPS1 CSF2 SLC12A6 ROR2 GABRA1 DVL2 INSIG2 IFRD1 DLG1 DICER1 MBD3 BMAL1 UHRF2 GDF2 DNMT3B KCNJ6 TCF12 BRD2 CEBPB IGF1R CDK2AP1 MTTP YY1 CREM NFKBIA CNR1 ATF6 HOXB13 SLC6A3 RUVBL2 STIM1 TCF3 SYVN1 PRDM8 PPARG FOXO1 ZNF335 PROX1 HNRNPAB WT1 ID2 HOXA9 FOXO4 ARNT2 FREM2 PTHLH NUPR1 A2M ITGB3 SP3 GNB1 SPRY2 SURF1 TFAP2A STUB1 BMP7 NEDD4 HNF4A HGF TIMP3 WNT3A LMNB1 CPT1C MAFF RBM5 RBL1 CLOCK PSEN2 ELOVL5
Column: Data_Sheet_2.XLS-EE_Upstream_regulators-2000-2015_QIAGEN_All_rights_reserved
Caption: Click here for additional data file

Genes (98): SMAD5 CMTM4 ATF7IP MYH6 DAP ADD2 XYLT1 ERCC4 PTGDS TUBB LYPD6 TSC1 RPL9 HIPK3 LGALS3BP FOS ZHX2 PFN1 CAMK2D KIF5B FGF2 TRAPPC3 GSTP1 TXN RBBP7 PCDHGC3 FLRT2 KIF1B ITGA6 COL8A2 NPY SYT1 MPZL2 PSMA2 LRP8 PIK3CB CCN2 IRS2 ELOVL6 QKI ASAP1 SMURF1 ENAH PTCHD1 EGR2 GSK3B MXD1 DIO2 PSMB3 WNT7B VIM CDH1 PIAS1 TIMP1 LGALS3 UTRN APLP2 SEMA4D HSPA5 ZEB1 TACR1 PRCC SUMO2 PGR ARID3A PCDH19 DLG1 NPLOC4 NIPSNAP1 TAOK1 ARNT CTNND1 PGAM2 S100A10 PTP4A1 CADM1 ABCC1 ELP1 CXCL16 CDON ARPC5 RXRA PCNX1 PRDX1 RPS9 FZD5 VAMP7 PPP2R2A RBP1 AMIGO1 MAP3K20 IGFBP5 NET1 WNT1 MAP4K4 PRKCE PSMA7 ACOX1
Column: Data_Sheet_2.XLS-EE_Fos-2000-2015_QIAGEN_All_rights_reserved
Caption: Click here for additional data file

Genes (17): ATP5MF UQCR11 CH25H CPT1A PPA1 ACOX1 NDUFS3 NDUFA2 COX7A2L PGAM2 ATP5MC3 ATP5PO ALDOA NDUFA5 COX5A ATP5PB ATP5PF
Column: Data_Sheet_2.XLS-EE_ESRRA-2000-2015_QIAGEN_All_rights_reserved
Caption: Click here for additional data file

Genes (62): GLRX3 FHL2 NECTIN1 TUBB4B GPM6A SHOC2 MED6 PAFAH1B1 P2RX1 CYLD NFATC2 ARC PDLIM7 AMD1 NET1 MCF2L FLT4 SPTBN2 ANKRD6 NR4A1 CCN2 CSRP2 MAP4K4 PPIA EGR2 RAB27B ITGA6 SNX2 CAPRIN1 ITGA9 SRF CTNNB1 BRD3 MYL9 NPM1 MINDY2 GDA ACTG2 ITGA1 HIF3A MYH6 EGR3 RAMP1 NLRP1 TNNT2 SLC8A1 ELK1 RFC4 GLIPR1 PMFBP1 EYA3 PCDH15 GTF2H5 FOS ARHGAP20 BCL2 FBXO42 LMCD1 NCOA7 MYO1B TMBIM4 TAGLN
Column: Data_Sheet_2.XLS-EE_SRF-2000-2015_QIAGEN_All_rights_reserved
Caption: Click here for additional data file

Genes (28): FAHD2B EXOC6B DDI2 CECR2 SLC33A2 DHRS7 ITPRIPL1 CFAP36 MYG1 NOL7 NAA38 HINT2 CASTOR2 WDR70 RSPRY1 OTUD7A WDR13 AURKAIP1 UBC IAH1 RGP1 AARSD1 UNC50 PCDHB15 CTU2 MRPL16 MRPS15 ALG3
Column: Data_Sheet_2.XLS-EE_UBC-2000-2015_QIAGEN_All_rights_reserved
Caption: Click here for additional data file

Genes (44): PIKFYVE ZNF107 HDLBP QSER1 ZC3H11A PARK7 DGCR2 SDF2 NFIB PCBP2 BABAM2 ZNF462 RNF167 SENP1 FBL SUMO2 EPHX1 SUMO3 HNRNPA1 HIPK3 RNF4 CHD2 SLFN5 ZBTB25 RREB1 TEAD1 HNRNPK UTP20 NFRKB TCF20 MDC1 SUMO1 NFATC2IP SLC25A5 BCL11B HNRNPD ABRAXAS1 GATAD2B NACC1 SYDE2 RAB14 SREK1 OTUD6B NUP188
Column: Data_Sheet_2.XLS-EE_SUMO-2000-2015_QIAGEN_All_rights_reserved
Caption: Click here for additional data file

Genes (162): RPS19 PTPN21 DUSP12 RPS15A PTPN7 RPL18A PTPRJ RPL36 RPL41 RPL5 RPS14 DUSP10 PTPRN RPS18 CDC25B RPLP0 PTPN3 RPL9 DUSP5 PTPN6 PTPDC1 PTPRB PTPN4 PTPRU RPL35 RPS21 SHC1 RPL34 RPS20 RPL26L1 PTPRG RPL10A DUSP16 RPL13 RPL14 RPL7 PTPRT RPL35A RPL39 RPS11 MTMR3 PTPN18 RPS9 RPS28 RPS4X PTPRD PTPRH TIMM50 XYLT2 RPS8 EPM2A RPS7 PTPN12 RPS24 CDKN3 EYA3 PTPRF RPS27L RPS26 PTPRS PTPN11 PTPN1 DUSP4 RPL26 RPL22L1 RPL24 PTPRE RPL30 RPS2 MYC RPS3 CDC25A RPS4Y1 CDC25C UBA52 RPL23 DUSP2 FAU RPS27 HACD1 RPL31 RPS27A RPS10 RAF1 DUSP15 RPL12 PTP4A1 DUSP9 RPL27 DUSP21 DUSP18 RPL37A RPL27A RPL23A RPL21 RPS4Y2 DUSP3 PTPRM RPL28 GRB2 PTPRK DUSP6 DUSP8 PPP1CB DUSP11 RPS6 RPL6 BOP1 RPLP2 RPL7A RPS25 RPSA PTPRO PABPC1 PTPRR EYA2 RPS15 RPL4 RPS16 EYA1 CDC14B RPL39L EIF1 RPL13A PTPN13 RPS5 PTPN5 RPS3A RPL38 PTPN9 RPL3 PTPN22 RPS29 MTG1 RPS13 PTPRC RPS12 PTPRA RPL11 RPL8 DUSP1 RPL29 RPL17 RPL15 PTEN RPLP1 RPL32 DUSP7 RPS23 RPL7L1 RPL10 PPP1R15A RPL37 ACP1 RPL36AL RPL3L PTPN14 RPL19 SIRPA RPL22 PTPN2 RPL18
Column: Data_Sheet_2.XLS-EE_EIF2_signaling-2000-2015_QIAGEN_All_rights_reserved
Caption: Click here for additional data file

Genes (97): PSMB5 PSMB10 USP21 PSME2 UCHL3 PSME1 USP38 USP20 PSMC5 PSMB3 USP51 PSMA5 USP6 USP4 USP49 USP44 USP47 USP36 USP46 USP9Y PAN2 PSMA4 USP40 USP35 PSMC4 PSMD8 USP43 USP32 USP19 PSMB4 USP13 PSMB7 USP18 ZUP1 PSMB1 USP5 USP50 USP8 PSMC1 PSMD11 PSMA7 USP7 USP25 PSMC3 PSMD2 PSMB6 USP15 PSMB8 USP33 PSMD12 PSMB9 PSMD4 USP14 USP45 PSMD13 PSMA2 PSMA3 USP34 USP16 USP42 USP48 PSMD6 IFNG PSMD5 USP31 PSMD1 PSMD10 USP37 USP39 PSMC6 USP3 USP2 PSMA1 USP27X USP26 USP53 USP54 USP9X USP1 PSMD3 USP22 PSMD7 UCHL5 PSMD9 USP29 USP11 BAP1 USP12 USP30 USP10 PSMB2 UCHL1 PSMD14 USP28 PSMC2 PSMA6 USP24
Column: Data_Sheet_2.XLS-EE_protein_ubiquitination-2000-2015_QIAGEN_All_rights_reserved
Caption: Click here for additional data file

Genes (288): GSC CSNK2A2 HTRA2 MAPK14 CLEC11A AR GABRA1 FOS DIO3 HTR1A NR3C2 SEPHS1 HDAC4 ROR1 PPARGC1B CUZD1 CCK CLTC TET1 SV2B ELK1 EN2 SSRP1 PRKAG3 POMC IRF8 MED28 NELFE OGT EGF NRTN PAX7 PIWIL2 ABLIM1 AP1M1 PCGF5 SLC6A3 GZMB NTF4 ADAM19 CRTC1 MAOA PLN PRKAA2 WNT7B PITX2 RBFOX1 SNTB1 STARD3 SNTA1 STK11 HOXD12 BDNF ADRA1B CREB1 ZNF528 SCD RAB4A ACER1 NR3C1 ACLY EPHB1 FOXO4 NEUROD2 HRAS ACVRL1 WNT3A CYP19A1 SLC18A2 ZNF85 ULBP1 EEF2K WSB1 CREBBP PSEN1 SLC9A6 CHRD CHRM1 ELOVL5 FGF2 DTX1 GLI1 DICER1 CRH HSD11B1 ACAT2 CPT1C HNRNPA2B1 ADIPOR2 PAFAH1B2 LIPE SETDB1 USF1 HGF PPBP HOXC8 SYN1 KCNAB2 CNTF ADORA2A NTNG1 ATP2A2 LMNA ID2 CXCR4 SUPT4H1 ASCL1 ESR2 BMPR2 KCNJ6 ACVR1C A2M MRTFA CNR1 GDNF RARA NEUROD6 ADCY3 POR IGFBP2 RHOJ KLF3 ZNF100 SRF SATB1 IP6K2 ADCY5 RNF41 SLC16A2 NLGN2 GPR37L1 ERBB2 NTRK1 IL1B STX12 SPRY4 NR0B2 CALML3 ZNF431 GRHL2 SCGN TEAD1 ADRA1A ADM CHL1 TRH PRDM16 SKIL KCNK9 COMT RGS9BP DLX5 ISL1 NFIB GNRH1 MECOM BARHL2 MME HIF1A COL18A1 COP1 NUPR1 BRD2 POU3F3 TGFB1 ABLIM3 IGSF1 AXIN1 DGAT2 LRP6 ACSL1 NGF KLF15 ASTN2 ZNF254 MTTP AGT PTF1A GJB2 ELK4 ALX4 FGF21 ATN1 TAC1 IFT57 ZNF613 ZNF43 TBX5 KSR1 TRIB1 PAFAH1B3 MAPT DMD STUB1 PRDM8 GDF2 SLC2A4 INHBE DRD4 ZNF665 NGFR SECISBP2 TRPV5 CREM ACSL5 ZNF429 KCNAB1 AKR1B1 PRKAA1 NCAM1 CD38 PPME1 INS HOXA13 PAX3 VAX2 EOMES REST SBDS CLOCK ROR2 POU4F1 FOXO3 HAND1 IFNG TP53 EPM2A ADRA1D JPH2 ABLIM2 SGK1 CYP27A1 SAMHD1 CDH11 DKK1 PCYT1A PPP1R9B LBX1 CYFIP1 RIC8A RGL1 ZNF708 PML POU3F2 VSX1 DIAPH3 CC2D1B PRKCG SYN2 FAF2 TAF4 CCN6 KIF5A APP ARRB2 SFTPA1 CPE MYOD1 RAC2 FHOD1 CC2D1A SIRT7 RASSF8 BAIAP3 TFRC HOXA9 GNA12 ZNF91 LRP2 SCN10A INHA BAMBI USP4 FKBP8 TLX3 TNF SLC25A10 BMP2 MYOCD HTT FAS PARVA NDP DYNC1H1 SLC17A6 PTPA FMR1 GHRL
Column: Data_Sheet_2.XLS-Interaction_Upstream_regulator-2000-2015_QIAGEN_All_rights_reserved
Caption: Click here for additional data file

Genes (20): OPRM1 SNCA CHRNB2 HTR1A ALDH5A1 GABRA3 CA3 PDE4D ADRA2C DRD2 GAD2 CACNA1G CACNA2D2 GABRB2 SCN5A ADORA2A CARTPT HTR2C GABRE ABAT
Column: Data_Sheet_2.XLS-Interaction_drug_dependence-2000-2015_QIAGEN_All_rights_reserved
Caption: Click here for additional data file

Genes (14): TIMP2 ADORA2A NTRK2 AGT SNCA CHRNB2 HTR1A HTT DRD2 HTR2C PRKCB SYN3 CARTPT OPRM1
Column: Data_Sheet_2.XLS-Interaction_release_of_dopamine-2000-2015_QIAGEN_All_rights_reserved
Caption: Click here for additional data file

Genes (34): MAP3K1 ADORA2A GNAQ AGAP2 MAP3K9 MAP2K4 CDK5R2 GMFB PPM1F PPM1E MAPKBP1 PKIG ARRB1 MAP3K4 PPP1R1B CRHR2 GADD45B LRP6 NF1 PIK3CB MAP2K3 DGKG CARTPT ALS2 INSR LATS2 TGFA DEPTOR CDK5R1 MAP3K7 NTRK3 FGF13 CRK CCN1
Column: Data_Sheet_2.XLS-Interaction_Activation_of_PK-2000-2015_QIAGEN_All_rights_reserved
Caption: Click here for additional data file

Genes (17): AVP GRIN3A CAMK2B CACNA1G PRKCB TRPC4 CAMK2D ATP2B4 CHRNB2 CALB1 CAMK2G SLC8A1 PTHLH TRPC5 AGT CACNA2D2 PPP1R1A
Column: Data_Sheet_2.XLS-Ineteraction_transport_of_Ca-2000-2015_QIAGEN_All_rights_reserved
Caption: Click here for additional data file

Genes (13): CALB1 ARC ACACA GPAM ATP1A1 BACE1 SLC1A2 NOS1 AVP PPARGC1A ACOX1 OPRM1 CARTPT
Column: Data_Sheet_2.XLS-Interaction_Corticosterone-2000-2015_QIAGEN_All_rights_reserved
Caption: Click here for additional data file

Genes (7): DLG4 ARC NCAM1 PENK NTRK2 NOS1 TAC1
Column: Data_Sheet_2.XLS-NMDA_receptor-2000-2015_QIAGEN_All_rights_reserved
Caption: Click here for additional data file

Genes (28): NTSR1 UBASH3B NR4A3 CTU2 JUNB INHBA SSTR4 NRDC FOS SHF LRRFIP2 DUSP5 SLC16A10 SEC24A SPAG4 PITPNA EGR2 LAMC2 AP2B1 ASGR1 PDXK TPM1 EGR4 CASR PLCXD1 ASMT RASGRF1 BTAF1
Column: Data_Sheet_3.XLSX-Cocaine_comparewith_Guez-Barber-PROBE
Caption: Click here for additional data file

Genes (217): SALL1 ZFP36L2 LMO1 PHF5A IKZF3 RUNX1T1 ZBTB25 IRF8 POU3F2 ETV1 UBN1 MYCN POU2F1 TBR1 SMARCA4 NFYB NOCT NFATC2 ETV5 TRIM25 GATA2 FOXD1 GBX2 CITED2 E4F1 E2F1 RXRA SREBF1 FOXG1 POU3F4 FUBP1 RORB MAX STAT6 YEATS4 POU2F2 ZHX1 CREB5 AFF1 HDAC2 EP300 MTF1 MBD1 ARNT HSF1 CNBP MNT ARID4A CIRSR SCMH1 TGIF1 TCF15 POU6F1 TFAM EDF1 TP53 LHX6 MYC HIF1A MSRB2 NPAS2 TRIM28 CBL ELK1 PFDN1 HEY1 NFIX TRERF1 KDM5B GTF2H4 FOSL1 ATF6 TAF5L LZTS1 STAT5A BUD31 E2F3 NFIL3 CLOCK PCGF6 PAX6 CREBL2 CREB1 JUN ZIC1 KLF9 FOXS1 NFE2L2 UBP1 ZHX3 RCAN1 GABPB2 SP1 NFKB1 MYEF2 TSC22D3 RLF HNRNPAB LMO4 HIC1 NFKB2 NR3C1 SUPT4H1 YY1 SUPT6H USF2 GABPA FLI1 YBX1 NFAT5 ARNT2 GAS7 SNAPC5 EGR3 NFYC CBFB HMGA1 ZRANB2 PHTF1 KLF12 AHR RFX3 TAF5 NR1I3 NFIB HCLS1 GLI3 FOXO3 ZNF142 ZHX2 SNAPC2 NFE2L1 SNAPC4 EPAS1 LZTR1 POU3F3 PLAGL2 CREBBP MYBL2 NPAS1 SIM2 POU3F1 CAPN15 SP140 NR2F1 RELA ATF1 STAT1 ELF1 HHEX IRF9 TRPS1 HES6 CTCF ENO1 MYNN ZBTB17 GLI2 ATF3 MAML3 RBPJL NME2 TARDBP NFE2L3 SLC26A3 PHF1 KLF7 MXD1 AEBP1 HMGB2 FOXO4 SOX4 THRA NFIC KLF11 PURA DRAP1 RNF4 DLX2 STAT3 NEUROD2 SOX13 EGR2 ATF4 HEY2 ZFHX3 EGR1 RFX1 AATF SCAND1 NR3C2 KLF1 PTTG1 ZEB1 BACH1 NFX1 HDAC1 TCF4 NFYA ZBTB38 TCF25 ETV6 XBP1 PCGF2 TP73 TAF13 PA2G4 KLF10 AFF4 CNOT7 STAT5B HSF2 ATF6B PLAG1 NR2C2 RB1 HSF4
Column: Data_Sheet_3.XLSX-EE_Transcriptionfactoractivity-PROBE
Caption: Click here for additional data file

Genes (222): SLITRK5 DIAPH1 ZHX2 SLC39A3 CLIP2 TGIF1 EFEMP2 HCN4 DDX6 STARD13 EED ZFP36L1 NTHL1 RAD23A SIPA1 RAPGEFL1 CAND1 NRDC HEXIM2 BMP4 YTHDF2 ZFP36 THOC6 EML5 TNFRSF12A CAMKV TGFB1I1 ING2 FBXO36 KPNB1 PDGFB UNC5C CNNM4 AP3S1 SH3KBP1 NR2F2 SP4 SPTB COL27A1 LHB REPS2 NEUROD2 WDR81 NETO1 ABI2 NUAK1 PPP3CB ARPC5 KRCC1 C2CD2L NACC1 ACE NPAS4 UNC119 PRPF3 TLCD4 HMGA1 ASPNAT SERTAD1 CXXC5 MAP3K7 ZMYM2 ADCY8 ATG12 SLC22A17 SLC9A5 KCNJ10 KIFC2 ASB1 ZNF575 POLR3E GAD1 ADSS2 PRX HIC1 ABCB6 CRYAB BRWD3 DLL4 CACNA1D HSPB2 SYT6 PTMS HK2 LYPLA2 RASGEF1A GABRG2 FCHSD1 OLIG1 CACNA1B BRD2 ZNF703 OSTC MATR3 PGRMC2 HYAL2 PTCHD1 RRP8 HCFC1R1 ABHD1 UBTF PTMA TXNDC12 PPP3CA OSBP2 VAX1 CDC73 TRAF4 MSI1 PTCH1 LMAN1 GBX2 PARP6 EIPR1 HHEX NFYC TRAPPC12 PDE10A XIRP1 MGLL PDZD8 RASAL2 PPM1D UST KCNB1 SLC9A3 NLK CELSR3 EFNB3 FCHSD2 PSD HSPA4 DLGAP4 ZFTRAF1 PCSK2 RNF24 AGO1 PITPNA ANP32E SEC63 TSC2 MTA2 PPP1R16B FSTL5 CORO1C FBRS CDH2 DENND2C ARL1 ILK PPRC1 GRB2 CDK2AP1 NEFL MAP1A VLDLR ITGB8 HNRNPL MNT KLF10 UBE2M ADAMTS3 CACNA1A CALU RNF44 EGR1 RAB26 KLF13 PCDH17 DNAJB5 JADE2 SPEG SMARCA5 GPR162 CHRDL1 KCNH5 ERF ISG20L2 CBLN1 NKX2-2 DET1 NSD3 RNF10 PRDM10 RHOG CRTC2 INSM1 AKIRIN2 VKORC1L1 TNIP2 NUMBL VAMP2 USP15 CCDC102A KCNN2 PPP1R9B CALR EGR2 PIAS3 PACS1 ANKRD13A MORF4L2 UBE3A GPHN CTCF SLC25A12 ICAM5 STXBP2 KCNAB3 PHF12 PPARGC1B KCNH3 ERGIC3 YWHAG CLPTM1 WDR44 HAS3 RGL1 INA VWA3B TPM4 SP1
Column: Data_Sheet_3.XLSX-EE_V_EGR_Q6-PROBE
Caption: Click here for additional data file

Paper: PMC5110542
